Paper: PMC12330160 (part 5 of 10)
Source: Rummagene, which extracts columns of genes from supplementary tables. Genes are given as human symbols even where the study used another organism, and not in the table's order.

Column: 12967_2025_6908_MOESM3_ESM.xlsx-DEGs_ESCA-Unnamed_10
Genes (1249): SLC6A13, ALOX15, SLC47A1, ANGPTL5, HOXC8, TERT, PPP1R12B, FOXL2NB, RGS21, AMDHD1, SLC5A7, SAA4, TRIP13, APLP1, COL1A1, ARHGAP36, DGKB, SHISA3, C3orf18, UGT2B15, CYSTM1, MMP12, CARTPT, TINAG, CHRNA3, NECAB1, COL7A1, NPFFR1, NWD1, GPR176, TNNT1, DOC2A, TARM1, KIF2C, MAGEC1, GADL1, RTL4, MAGEA4, RNASEH2A, GATA3, TMEM270, CILP, ARHGDIG, CASQ2, METTL27, MUC16, ERBB4, PAGE2B, GNAO1, IRAG1, SYNE1, TFPI2, PTGDR2, WDR72, PRRG3, NTMT2, FGL2, FCGR3A, AMTN, ADCYAP1R1, MAGEA3, LAMC2, VXN, PDE1C, ARPP21, NPBWR1, H3C11, PRKN, TFR2, PCDH10, MYRIP, FUT9, RUMY4, ASTN1, LYPD8, CAGE1, SRRM4, MAP1LC3C, FZD2, SLC7A14, KREMEN2, POLQ, INSRR, SHCBP1, PANX2, GPR88, CDCA2, H2BC14, SDS, PTHLH, CADM3, AKR1C8, SLC26A9, GSTM5, MYOC, MUCL3, AR, SLC9A2, MAGEA9, SLITRK3, LMOD1, GSTA3, C11orf96, PTGIS, MFAP2, H2BC8, KCNA7, CST1, CDH13, ASB5, PCSK9, C19orf81, ATP2B3, ANGPTL1, LIMS2, PBK, CCL3, VSTM2A, DPT, DUSP9, TACR2, CAB39L, FMO1, SH3BGR, HOXD13, G0S2, LCN10, ERVV-1, PRR5L, PGF, GJB7, CFAP46, CDC20, HTR1E, BAMBI, SMIM38, REEP2, NPAS4, PDZRN4, HOXC9, FER1L6, MAGEA6, CCBE1, NT5C1A, LAMA2, HSPB6, RUMY2, LDLRAD2, IL19, SLC8A3, TKTL1, BIRC7, SLC4A1, PRSS1, GUCA2B, RBPMS2, PHYHD1, KCNMA1, REP15, RGN, COL4A3, MEX3A, CPA2, KYNU, NRSN1, MMP9, ACADL, XIRP2, ELANE, PLP1, FLG, WNT3, ADAMTS20, RAI2, SEZ6L, H2BC13, SEC14L5, GBGT1, CXCL17, MAD2L1, CCDC69, TMEM72, CLEC3B, HOXC11, KIF4B, FAM149A, ANKS1B, CLSPN, CHAD, APOBEC3B, UBE2C, SLC16A7, TROAP, C10orf120, ACAN, GRIA4, RSAD2, TMEM47, AOC3, CHIT1, CLCNKA, NRXN1, SEC14L6, ANO3, OR11H7, RBPJL, KRT17, ERCC6L, SOX30, COL5A2, FAP, SCN7A, CNKSR2, VILL, MMP13, ECT2, ZNF114, MSL3B, STC2, CST2, PTGES, OPRM1, DLGAP5, CLCNKB, MEPE, HDC, TRARG1, GALNT17, PTH, NUP62CL, PIK3C2G, TBX15, DPP10, PIRT, AKAIN1, RBFOX3, MKRN3, MCM10, PPP1R3C, PROCA1, KCNT2, FAIM2, ELOVL3, NDST3, ANKUB1, DNMT3B, C7, ADAMTS8, PRRT1B, TCHHL1, MYZAP, ICOS, HOXC6, DGKD, MMP20, PRKAR2B, MMP3, APOBEC2, ORC6, CENPF, HMMR, CTLA4, CTXND1, CSAG1, ATP6V0D2, ACKR1, RNASE10, ATP6V1G2, RELN, MTFR2, SLC60A1, MYO18B, RORC, LCE1E, MYH11, NXPH4, PACSIN1, FFAR2, TFF2, CDC45, SYNC, MMP10, RGMB, PLA2G5, DAAM2, PRKAA2, EN1, PODN, TMEM100, NTRK3, CFAP251, PGM5, IP6K3, NEXMIF, SLC26A7, RUMY1, B3GAT1, H1-1, H1-4, CNTN5, H2BC10, ODAPH, SCARA5, CCL3L1, CD80, HIPK4, MELK, TM4SF19, GPRC5C, ABCA13, MYH2, CKAP2L, SLC2A2, FOXC2, H2AC8, S100A7A, CHGA, CREG2, ITGA8, IL12RB2, MTURN, SLC15A1, PROK1, SPINK13, FBP2, FRRS1L, PNPLA7, MUCL1, TNS4, TNFSF11, EVA1A, FMOD, PCP4, KCNA6, TMC3, LGI1, ASPM, H2BC26, ACSM5, CTNNA3, RERGL, ACSM1, IFIT1, KCNE2, MYH13, PSAPL1, TTLL7, KCNK2, FRMD1, MAP6, TRPC5, MOV10L1, PPBP, LRRC2, GDF10, EXO1, PTPN5, KRTAP4-1, CCDC154, CCL3L3, SH3GL2, RAB44, LHCGR, SCGB2A1, B4GALNT1, STRIP2, NXPH3, PEBP4, DPP6, LIFR, NEURL3, KLHL41, CLDN1, KCNG4, TPM2, DEPDC1, VIP, ICAM5, KIF4A, DLX5, CTHRC1, SMYD1, BHMT, LMOD3, XKR4, SLCO4C1, CDH19, GPER1, SIK2, GABRD, H2AC14, STIL, CABYR, ZDHHC19, IL40, GDF9, CSF2, PSG9, GPRASP1, RSPO1, ADIPOQ, KCNJ11, MESP2, H2BC3, COL10A1, UCN2, MEST, FGF10, PDIA2, CHRDL1, C20orf204, KIF11, BLM, SBSPON, XRCC2, SLCO1B1, ACER2, COL11A1, ATP1B2, DCAF12L1, GMPR, CDHR3, PAIP2B, MFAP4, TFF1, CATSPER4, PLA2G1B, MS4A15, ADGRD1, SULF1, C1QTNF12, ACACB, HLF, TGFBI, PLAU, VTN, PDZD4, HROB, PDE1B, SIGLEC11, DNER, HMCN2, CCNB2, PGA4, LAMA1, MAMDC2, TAGLN, RPRM, DMBX1, SYNM, PRR20G, ME3, HHIP, MYBPC3, ADAM33, ENTREP1, SORBS2, CBLIF, TYMP, MRGPRF, OTOR, CXCL12, GPR20, C1QL4, PTH2R, DPF1, SOWAHA, MAS1L, IL13RA2, AQP4, COL22A1, HIF3A, OR8G1, MUSK, NTN4, NEGR1, OGN, C16orf89, ADAMTSL1, TNS2, HPSE2, KIAA1549L, KRT23, NCAPG, CUX2, CFAP74, SOST, HOXC12, SERPINA4, COX6B2, CPA1, NKAIN3, TRIM73, CXCL10, METTL24, DEPDC1B, PENK, ABRA, NPTX1, ISM2, CADM2, NCAPH, SMIM11, TBX4, SLC5A5, TNF, MASP1, SSC5D, PSCA, CHIA, NME5, ACSM6, CHRNA7, MMD2, MUC6, PAEP, SNAP91, FSCN1, PCLAF, SUCNR1, DUSP26, MYOM1, CXCL8, TDRD5, CD177, C12orf56, HMGA2, CCL4L2, PALM3, LGI4, TGFBR3, SLC2A4, KL, AUNIP, NCAM1, SNAI2, ADGRG2, MT1M, C14orf180, CELA2A, C9, CMTM5, SIX1, CHST1, NPR1, GSC, LHX2, PERCC1, CD70, DMP1, TWIST1, RGS11, TRPM3, CCN5, SCUBE2, GATA5, COL2A1, GPIHBP1, NKX6-1, KLF9, RBP1, TCHH, NMUR1, LY6E, APELA, NOX4, MYL9, INMT, FRMPD4, PRDM16, MYL4, CFC1, ETNPPL, CMA1, H3C2, EPCIP, CTAGE15, IL11, CNTN2, ALDOB, RYR2, FILIP1, PTPRN, ANGPTL3, RDM1, P2RY14, ARL14EPL, ASXL3, H2AC16, TTK, ANK2, UBE2T, IGFALS, SNX10, CNTN3, PBLD, GALNT16, ROS1, CCDC73, CNN1, XYLT2, KIF18B, ACTN2, FBXO39, RFC4, GUCA1C, MYOM2, IL20, GYS2, GNLY, ANLN, CCNA1, FOLR1, PKMYT1, ABI3BP, PNPLA1, RXRG, SYT14, GLYATL1, UTS2, ORC1, ASPA, TMT1A, JPH2, NPY, CTSG, HOXD12, CCNE1, CCDC110, ADAM12, SKA3, SMOC2, TCEAL2, IFI6, H3C7, KIF18A, UPK1A, COL19A1, ZNF471, STUM, GPC2, MAGEA1, POU6F2, ATP4A, KCNK3, ITIH5, PIWIL1, PHYHIP, AMHR2, FHL1, SLC7A3, COCH, FOXB1, CALY, H2BC9, XIRP1, RAB9B, IL17C, MAGEB6, TREH, VSIG2, SLC7A9, C5orf34, PGLYRP2, CAPN13, TMEM45A, TPX2, CBX2, DIXDC1, CCDC150, GKN1, PODNL1, ARHGEF25, ADHFE1, TICRR, ITGA7, NSG2, TPSG1, KANK2, TREM2, LRRN4CL, WNT2, DDI1, TNC, FAT3, GNAZ, ESRRG, FGF19, SLC13A5, PTTG1, GNGT1, RGS1, BHLHA15, KIAA0408, MAPT, CDC25C, PGC, ISG15, ESRRB, TNFRSF11B, AKAP12, ERO1B, ADAMTS12, MYOCD, WIPF3, MICU3, AKR1C4, ZNF835, GNG7, C1QTNF6, IGFL2, TRIM74, DMD, GPR17, FSHR, AFF3, CARNS1, IQCF6, KCNA5, GRIN3B, CSRP3, PLN, GALR1, LMOD2, PLCD4, TMEM26, MMP11, MAP7D2, CHD5, STON1-GTF2A1L, HSPB7, CCL20, LRRC15, KCNQ1, H2AC4, PTF1A, TPO, GRIK3, KRTAP3-2, GRIA1, TMEM252, SFRP4, AURKA, FLNC, KCNB1, EME1, C14orf132, KCNJ16, CHRM2, KCNJ13, ACTBL2, CDCA5, KCNS1, RTL3, IL33, TEDC2, LRIT1, PDK4, C16orf96, GPHA2, FOXS1, CSAG2, ODAM, IL23A, MYLK, SULT1B1, GRIN2A, PTGER3, CNGA3, SAA2, EGFL6, SGCA, AGTR1, IQCM, LIPJ, MYL3, TSHB, PTH1R, TMEM229A, COL14A1, MAGEA10, H2BW1, RIPPLY3, SSTR1, IGFL3, ABCA9, CKS2, CENPW, RBP2, BLACAT1, GHRL, FAM180B, G6PC2, ADAMDEC1, ATP4B, TNS1, PRR11, NEIL3, S100A7, SPHKAP, RSPO2, MYPN, ANGPT2, RPS6KA6, HPN, HRH2, SLC9A3, ERFE, TMOD1, HAND2, ADCYAP1, CCKBR, FBXL13, C5orf46, ADH1B, DES, NTN1, CA9, RFX8, CGNL1, RAP1GAP, FXYD1, C8orf88, TOP2A, NOX1, UNC13C, GTSF1, MYMX, TMED6, MMRN1, GRIK5, TNNI3, PDGFD, SLIT2, HOMER2, ADCY5, MELTF, MTBP, GJA3, GNMT, PI16, CASQ1, RIMS3, SIX3, DTL, MT3, DEFB126, PHOX2B, PYGM, CDH2, GCNT4, PRIMA1, GJB4, SLC35F1, HOXB7, BARX1, KIF20A, CDH3, ZNF280A, OTX2, SORBS1, TCEAL5, ADGRB3, AZGP1, SCN11A, TK1, RPL39L, HSPB9, NR4A3, SLC28A2, CLDN16, ELAPOR1, KLF15, RUMY3, SYPL2, SAA1, GABRE, SMKR1, TFRC, ZNF695, RD3, H3-7, SLC1A2, GABRA5, GDF7, APOE, SPOCD1, SYCN, CKS1B, CPED1, ZBTB16, H1-5, TDO2, GFY, ZNF728, ASB11, TMEM244, NACAD, FXYD4, IL24, CCDC160, MAT1A, IDO1, SCUBE1, MROH2A, SAGE1, BIRC5, ABCC9, PLIN4, HPGD, CXCL1, MT1E, ARL5C, HCN1, SCNN1B, RNF180, ATOH8, UMOD, AOX1, FNDC5, WSCD2, LAMP3, GPM6A, ZNF536, CBX7, KCNG3, PTPRN2, HS6ST2, PGA3, SLC22A31, CAPZA3, PGA5, ITIH6, ALDH6A1, ITIH3, CKMT2, TMEM52B, ZNF385B, CEP19, C1QTNF7, TNIP3, KLHDC7B, HEPHL1, CLEC5A, SYNPO2, PLCXD3, PAK3, LDHD, PRUNE2, CPXM2, DDIAS, BUB1B, SYT16, KIT, RAD51, CYFIP2, CDKN3, TMEM132C, CT45A1, ERVMER34-1, AQP9, ESM1, PCDH11Y, SPTBN4, CXCL5, TREM1, CALCR, PSG5, EPB42, SP8, GPR50, TNFRSF18, ALX1, DRC11, FANCB, MDFIC2, CFD, CLDN6, SPEG, CILP2, QPCT, INHBA, GNAL, CRISPLD2, E2F7, GPT2, INHBE, NKD2, CTRB2, CFHR4, TMEM59L, SPINK8, PF4V1, COL3A1, WSCD1, KCTD8, TCEAL6, SERPINA5, CKAP2, VSIG1, CLIC6, PSD, PMP2, DACT3, HAS1, VIPR2, KIF23, SCNN1G, SV2C, FAM107A, B4GALNT2, KLK4, SIRPB1, ECRG4, C13orf46, CYP2C8, MME, GAD1, TRIM50, GBP5, CAPN9, TMCO5A, C19orf84, TMEM35A, HJURP, RAD51AP1, PLIN1, KRT9, CNTD1, DLX6, MT1G, CACNA2D2, CNGB1, ITGA9, KCNMB1, PCDH9, GPR84, CXCL9, MT4, CDC6, PTGER2, STRA6, PRRX2, GRIP2, MT1H, PEG3, PPP1R1A, SLIT3, CENPA, RCAN2, CXCL6, SHOX2, PLIN5, SULT1C2, FOXM1, LIM2, ALKAL2, PRELP, SLC9A4, CKB, LDB3, LCN6, HOXD10, NEK2, HS6ST3, ABCA8, CPNE6, HOXC10, CALHM6, DCSTAMP, CPB1, SIDT2, LEPR, CDK1, IL37, ADH1A, FOXL2, CBY2, GABRA3, MAGEA11, PLA2G2C, CEL, LAMP5, CIP2A, KLHDC8A, ZPLD1, TG, GDAP1L1, GINS4, NDC80, OLR1, PIMREG, IGFBP1, HOXC13, IGF2BP3, SORCS1, FOLH1, CENPE, STMN2, AVPR1B, MCEMP1, FABP3, SCO2, APOC1, KCNA2, C6, CST4, MMP1, PTCHD1, AHSG, FSIP2, PRPH, MICB, GLP2R, HOXD9, OSR1, H4C2, AIM2, GPR155, GINS1, TNXB, GFRA2, ACTL8, BUB1, SALL4, PDE2A, MYT1L, CCL26, TAS2R38, ANGPTL7, IL1B, GABRQ, HEY1, GPR19, SCTR, RIMS4, CD200R1L, PLAC9, DCLK2, VGLL1, LRIG1, NMRK2, HMGB3, CACNA1H, PDILT, FMO5, FBXO43, KIF19, CD300LG, EPHA5, DLG2, RAD54L, MMP7, BCL2A1, GLDC, KIF14, ASB2, DLX4, GREM2, HCRTR1, SRL, WDHD1, LYVE1, NUF2, GFRA1, PKNOX2, KRT81, ARL9, MMP8, OLFM2, MEDAG, SKA1, AURKB, FGF5, ABCC8, NBPF12, CKM, ENAM, LRRC52, CTRB1, SLCO1B3, PM20D1, MT1A, DSPP, CCNB1, NKX6-2, ELFN2, OR52H1, LIPG, GSC2, MSRB3, ATP1A2, ULBP1, RNASE2, ADRA1A, DLL3, LHFPL7, FAM110D, FAM135B, SGO2, SLC25A4, LIPF, CLEC7A, PRAME, SPP1, ASAH2, TESMIN, ADAMTSL3, ARSI, OR1J4, CHRNA1, TAFA2, GKN2, PNLIP, ULBP2, PLCZ1, SLC28A3, REEP1, BHMT2, PKHD1L1, CCR8, LONRF2, NEXN, SMPX, CEP55, NPY2R, DUSP19, SCN4A, CXCL11, IBSP, CCKAR, PTGFR, RANBP3L, PLA2G7, ASB4, FAM3B, AKR7A3, MT1F, GOLGA8T, CSAG3, NRXN3, SCN2B, PPP1R14A, RASL12, CYP27C1, CENPI, P2RX2, VEGFD, ACTG2

Column: 12967_2025_6908_MOESM3_ESM.xlsx-DEGs_HNSC-Unnamed_10
Genes (1442): RETNLB, SAXO2, CYP1A2, DRD5, SLC6A5, FAXDC2, CDX2, MAP7D2, PAGE2, PLG, ATP6V1B1, CFAP65, MOGAT1, NRIP3, LMOD1, NEFH, BARX2, NKX2-4, TREM1, CLDN6, WNT2, OR9A4, ARTN, ACKR1, SPINK14, ZFP42, CAV3, RSPH9, ARSF, CYP11A1, PNPLA7, RAB17, PAX5, SPANXB1, HOXC12, CEBPE, CYP4F8, TERT, GUCA1C, PLPP7, TEX26, CCL23, AGBL1, C8A, IP6K3, LONRF2, GGT6, TMEM38A, EXOC3L4, KRTAP13-2, KRT35, PTPRN, KRTAP5-11, ALPG, H1-6, IDI2, HOXD1, PCDHAC1, DIO1, USP17L2, GPR12, CFAP276, ZNF469, HTRA4, ZNF728, MYRIP, KHDC1L, SMIM24, CXCR2, GPR19, KLK15, COL26A1, GRK7, TLCD3B, KCNC1, TFF1, EZHIP, SPEG, CDX1, DYNLT4, CFAP73, DRC7, EN1, SLC44A4, ITGB1BP2, KRT73, CERKL, MAD1L1, CAPSL, AMY1C, MAGEA6, FXYD4, CACNB4, TMCO5A, PEG3, GJB7, GPT, PPIL6, TBX4, DPPA4, CT45A10, TNFSF11, SNX31, TMEM233, GALP, SEC14L5, KCNA10, MT3, CALML6, PTGES3L, OTP, NECAB2, DPT, CELSR3, CRISP2, AMHR2, SYT1, ANKRD2, DNAH6, DPEP2NB, ANXA9, MYH6, C19orf81, CLDN14, FIBCD1, CHRNA9, C1QL4, DNAI2, LRRC31, LINGO4, CCDC81, CHAT, RASL11B, EXTL1, MAGEB6, NME5, NR3C2, H1-3, JSRP1, ADHFE1, PPP1R1A, KRTAP9-7, STYXL2, SYT16, MYLK4, RGS22, AMY1A, MT1M, KCNA4, MAGEA4, NLRP10, LRRC71, RGS7BP, KIR3DL3, KCNS1, ZNF835, SOX30, FOXJ1, GAST, SBK2, PCDHA13, SERPINA3, ANKRD30BL, SLC30A2, CIDEC, B3GNT6, HTR2C, DLL3, SLC9A4, MYOC, NRG2, CYP27C1, HHATL, LHX5, ANGPTL7, ASB11, CACNG1, AMZ1, TAC3, C20orf141, HNF4A, AMDHD1, KRTAP10-3, MPO, CAMK2B, SLC46A2, CGB8, GOLGA6D, VAX1, ANKRD66, TGM3, TCEAL6, CNTFR, LHFPL7, ODF4, C1QL1, KRTAP3-2, CYP2A6, PROC, DLX1, LUZP4, HP, FAM163B, ASB10, KLHL33, RBM46, HOXC8, MEI1, ERBB4, MAGEC2, NEK10, KRTAP8-1, CACNA1B, TAS2R38, HLF, ZPLD1, KRTAP1-5, TRNP1, CLEC3B, PERM1, ZNF114, NPTX1, KRTAP5-3, SRPK3, KLB, AWAT1, SLC8A2, FAM237A, MAGEA8, BPIFB3, FRMD5, BEST3, LORICRIN, SMIM36, PRSS1, CSMD2, CATIP, SERPINA5, MAGEA10, HMCN2, KRT39, C11orf52, GPR39, MOGAT2, PPEF1, FAM81B, PNCK, SMIM33, VIL1, EFHB, TGFBR3, SCIN, CFAP46, ADD2, DKK4, PPP1R9A, ERFL, ADGB, HDGFL1, ASB2, ZNF280A, AIM2, SPDEF, CFAP299, PLPPR5, MEPE, IL17D, PSD2, SLC25A34, FOXH1, HAVCR1, SLC7A14, PLIN4, UPK1A, ART1, C4orf51, ALAS2, GADD45G, ARPP21, ADAMTS20, TTC29, VSIG8, DRD2, SPHKAP, KRTAP10-12, KRT71, CFAP45, SPANXC, PRR32, SORCS1, OR4C6, SCGB1A1, TDRD9, HSD17B6, SLC6A2, ACER1, LYPD4, MGAT5B, ADCY10, TOX2, KRTAP26-1, KRTAP3-3, AADAC, SCN1B, DCSTAMP, SYNDIG1, LRTM1, PRAME, ADGRE1, NT5DC4, GDPD3, TMEM26, PPARG, ASB12, SPMIP6, PCSK9, HBD, PAGE2B, KCNJ11, CCER2, CFAP210, CAPN5, ZMYND12, MGAM2, ZNF541, KRTAP5-7, MAGEA3, GSTA2, KRTAP9-2, AFF2, GPR26, SLC8A3, PRMT8, COQ8A, GOLGA6A, MMP8, CLDN18, RAG1, AQP10, PIPOX, OR51B2, LBX2, SCYGR3, CTSG, PDIA2, NKX2-2, TYR, CHRNA10, DTNA, CCDC78, AKAP19, ZPBP2, LRRC3B, CHRNA6, ADGRA1, POPDC2, TFAP2B, SCYGR4, LRRN4, HMSD, TAF11L11, NWD1, CYP2F1, NIPSNAP3B, SGCG, MLXIPL, HHLA1, H2BC17, KBTBD13, IFNL2, GREM2, SLC35G5, TEX15, ASIC4, PNMA5, TH, UCN2, SYNGR3, GAMT, SP8, OTC, KRTAP4-3, HHIPL2, MYLK2, ONECUT3, PATE2, CFAP95, TACR1, KLHL34, TREH, NPY1R, SSX1, FNDC5, IGF2BP1, CFAP141, NUDT11, CYP27B1, DUSP9, FGF18, WNK4, ISX, MEIOSIN, MUC19, SLC24A2, GOLGA8G, KRTAP5-8, SLC30A3, ESPNL, GPR150, KLHL38, RBFOX1, SERPINA10, KIAA2012, CIBAR2, HES7, NME9, ACACB, FAM240A, RIMS4, KRTAP9-4, ZNF695, MT1A, RSPO1, SYPL2, B3GALT1, SPATA18, CHRM5, KRTAP5-5, PFKFB1, ARX, MAGEA12, ZAN, GDF6, KRTAP1-3, DCDC2B, KRTAP13-4, SRD5A2, MORN5, SMIM31, HOXB9, NPPB, KRTAP10-5, IFNB1, GDF7, KRTAP10-11, ALOX12, KCNB1, RIMS2, SH2D4B, DNAI4, GNMT, APOBEC4, INMT, NR5A1, SLC28A1, H3C3, CDNF, ERVH48-1, C11orf87, SPATA21, ESRRG, CCDC38, POU6F2, CCDC60, GLIS1, TCF24, SLC5A8, WFDC6, CFAP61, SLC16A6, NLRP7, TMEM61, SFTA2, HSPB6, HTR3E, CFAP107, RASGRF1, SLC36A2, DTHD1, KRTAP10-6, LAIR2, FOXI2, GALNT16, NTMT2, FOXI3, NPW, CLCNKB, WDR38, MUCL3, OR1Q1, SLC5A5, GNG8, TMEM100, SLC5A12, ANXA13, PDE4C, HOXC10, ADAMDEC1, TMEM238L, FGF6, ERN2, EPO, FOXB1, SCYGR6, ULBP1, KRTAP9-9, SH3BGR, ASB15, VIPR2, HRC, HMGCS2, KLHL30, PRKAG3, NPY5R, TMEM114, FGF5, SCN8A, ADAMTS8, CA4, NCMAP, PPP1R42, C2orf80, GDF10, ODAD4, CUZD1, UPK3A, AHSP, SLC5A11, FOXE3, SEMA5B, DGKI, DLX2, C4B, TJP3, TMEM72, UCP3, GATA4, SEC14L3, PGCKA1, ALPP, FAM240C, KRTAP10-4, TSPAN8, IFNL1, POU3F2, SLC1A7, CDH15, RHBG, HOXC9, JPH3, KLF17, FRMPD2, FOLR3, FRMPD1, SLC26A4, COL5A3, ONECUT1, ZMYND10, TAS1R2, NID2, SUGCT, IL13, C1orf105, KRT26, TTYH1, OR2B6, ERVV-1, TEKT1, GIP, ARHGEF38, EGF, TGM7, CFAP97D2, FRG2, SLC4A4, LRRN4CL, MYO7B, HOXC4, SH2D5, CAPN9, DMRTA2, SLCO5A1, SLC17A9, MAB21L4, SLC27A6, TEKT4, SPANXN3, AMY2A, HOXD11, SHCBP1L, MAGEA1, CDK5R2, TMEM52, RNASEH2A, BRDT, CROCC2, ARHGAP36, PRKN, FSD1, C6orf118, DYDC1, GRB14, HAO2, CYP2A13, KRTAP2-4, OR10A3, KRTAP9-3, PRELID3A, CACNG6, ROPN1L, HOXC11, SLC6A1, KIF19, MMEL1, ODAD2, SGCA, REN, STPG4, ASB16, SLC2A6, CHST2, IL11, COX7A1, DISP3, CTNND2, MAS1L, KRTAP12-1, CFAP100, C10orf71, H2BW2, SPRN, KRTAP19-3, CILP2, CT45A5, SPZ1, RFX8, SPINK1, DNAI1, SAGE1, LRRC18, GLP1R, DLGAP3, SYNGR4, RBM20, NKAIN4, C9orf152, TBX5, VEGFD, SMR3A, KCTD8, GLRB, TOX3, DNAI3, KRTAP24-1, CCDC178, HOXD10, ACOX2, ATP1B4, CFAP77, CFAP221, GRIA3, BRSK2, NGB, FXYD1, HOXA13, KRTAP4-12, OTOP2, NOBOX, HOXB7, ICAM5, CA10, CIMIP5, PCARE, CFD, PCDHA12, TEX13C, KRTAP1-4, KRTAP11-1, MAJIN, KCNA7, ZP2, PCDH20, LRRC30, ARMC3, GCK, PCDHGC5, AARD, RASGEF1A, LHCGR, TTBK1, GJC1, NHLRC4, CTAG2, CSF2, CNGA4, KIRREL2, SLC22A1, RSPH4A, IL5RA, FSD2, CCDC170, CHAD, PADI1, SHOX2, ADRA1A, IGFL3, CRYBA2, ONECUT2, ACHE, CPA2, KRTAP10-8, FAM178B, PPP4R3C, PNMA6E, TBR1, CCN6, MFSD6L, DDX53, ALX1, SHISA7, PRB2, TMEM132C, KRTAP19-5, GDPD2, TMEFF1, FOXD1, CSAG2, SOHLH1, PDX1, KLHL32, CCDC197, SBK3, FAM107A, SCYGR7, KRTAP16-1, MYOD1, AMELY, GSTA5, ZFR2, SPEF1, HOXA9, OR1J1, OPRPN, RGN, CLCN1, TEKT2, NMRK2, NRG3, ECT2L, C11orf97, GPR158, VCX, UBXN10, ZNF679, DHRS7C, SOX10, PAGE1, GAS2L2, LIN28A, LDLRAD1, MPZ, PABPC1L2A, MYZAP, GPRIN1, PTPRR, KRTAP4-7, GOLGA6L2, NXPE2, DISP2, TBPL2, SLCO6A1, TRIM71, PDE6A, CCL15, PRSS27, KRTAP9-8, NKX6-1, VSIG2, ZDHHC19, CYP4F12, BOLL, TREML4, TEX19, SP9, LYPD2, SH2D2A, SSTR1, F2RL2, PSG6, ERLN, NXPH2, LSMEM2, CLEC17A, AIF1L, MSI1, XPNPEP2, SEMA6C, KRTAP10-7, NKAPL, CABS1, POU4F1, POTEF, NEUROD2, MYADML2, C14orf180, KRTAP17-1, MAGEA2B, KRTAP4-9, E2F7, COL27A1, CARNS1, NEK5, H1-5, AQP4, GRM1, FZD2, CTSE, C1orf87, RNF224, ANKLE1, SPX, ACP4, EDN3, ZIC5, DYNLRB2, PACRG, GRM5, ECRG4, TLE2, AFP, PKHD1, TTR, TTC16, C10orf90, MAGEE2, TRARG1, MAP6, GRIN2D, KASH5, RSPH6A, EN2, MPP4, CD300LG, PZP, KRTAP13-1, LRRTM1, TUBA3C, SMIM5, SMCP, CSAG1, ASPA, CSAG3, PRH1, MYH7B, TSKS, QRFPR, BSND, BMP15, TMEM52B, C16orf89, CIROZ, ENAM, HMX1, CLDN3, ROR2, KRTAP6-1, CBS, PADI3, CRYM, UGT3A1, RPL3L, AKR1C4, LRFN2, KRTAP12-2, DNMT3B, CDH20, CD200R1, CAPS, COQ10A, INSM1, CREG2, CABCOCO1, RGS9BP, ACADL, SPDYC, KCNT1, COX6A2, CYP21A2, KRTAP19-7, RNF225, ACSM6, C6orf141, CFAP99, RSPH14, OSR1, GFY, PSG7, C5orf46, SCGB1D1, TAF7L, ODAD1, RTP3, SPINK9, KRTAP10-9, CCDC63, PRR20G, KRTAP4-8, CCL14, RSPH10B, ZSCAN1, KRT33A, SALL3, METTL21C, MYH16, FOXC2, MAPT, TLX1, DRC1, GNG7, B4GALNT1, ACTN3, MYH13, TTLL10, SPAG8, CORO6, CGB7, PIWIL1, KRT34, TOGARAM2, CRYGC, ELSPBP1, TSBP1, SLC13A2, BCL2L15, TINAG, GPR50, PRR4, FAM180B, NUTM1, C22orf15, CES5A, SLC6A7, EPPIN-WFDC6, RAPSN, TMEM210, PRKCG, PEBP4, CDHR4, OR51B4, FOXL1, PKLR, DUSP29, TCP11, PLP1, SCN2B, SPAG6, ZFP92, GBX2, MRGPRE, FOXI1, AMER2, H3C2, OR7D4, EFCAB12, ADGRD2, PSCA, MIOX, CRACR2B, ADCY2, WDR93, TTC36, COL13A1, GNA14, MROH2A, KRT32, MYH15, FYB2, PLPPR3, LAMB4, BMP8A, EMX1, TMEM239, RTBDN, KRTAP1-1, FUT6, TM4SF19, MYO18B, CPA6, GPC2, SLC2A4, ERVV-2, GAD1, PSG1, GAD2, LDHD, AGXT, FOLR1, NETO1, HPCA, FEZF1, GAGE1, CCDC17, VSIG10L2, TPPP2, H3C8, CBY2, DNAAF1, SMTNL2, HOXA10, GOLGA6L22, GPR176, KBTBD12, PPP4R4, EPS8L3, RSPH10B2, CCDC194, GRP, TLX2, GRM4, CD80, IL5, KRTAP4-6, NTSR1, MYBL2, ATP1A4, DLX6, SMC1B, IL22, LRRC14B, DAZ1, SMCO1, ITM2A, H2BC14, PPP1R27, DSCAM, ZG16, CAMK2A, NEU4, LGI1, ACSS3, SLC38A3, CMA1, SCG5, CA9, SPDYE17, SEC14L6, MAP3K19, FBXO43, KRTAP4-5, MNX1, VWA3A, IL17F, PIRT, CATSPERD, LRRC10B, VIT, POM121L2, SPOCD1, CFAP161, TUBB3, KRT40, ADAMTS6, CALHM4, PRR23A, FBP2, PGM5, ENPP3, MATN3, RIIAD1, KRT82, SLC2A14, LHB, PRDM13, TMEM278, ENO4, TNFRSF9, FOXL2, MAGEB1, MC5R, CDC20B, SLAMF9, SMTNL1, SLC22A11, AADACL4, OR11H7, ANKRD34B, GABRD, AKR1C8, ACTL8, ART3, BRINP1, TAC1, PPP1R1B, MAGEA9, OR1F1, IFNL3, HOXB8, ZNF560, KRTAP5-1, KRTAP5-10, CCNP, CTTNBP2, AQP7B, OR1M1, PHF24, EPPIN, CPB1, PLCXD3, DNAI7, COL2A1, STAG3, MLANA, OR51B5, ATOH7, NTRK3, ENO2, KRTAP2-1, CFAP74, SLC12A5, REG1A, UCHL1, CFAP43, ETNPPL, LACRT, CA8, RHEBL1, GDPD4, LCN8, GREP1, PLEKHB1, GFRA1, GJB1, PAX6, PSG2, GPR149, DRC5, CHRDL1, DAW1, IBSP, MYL7, SUN3, PTX4, RIPPLY2, BHMT, KRTAP4-4, MAGEA9B, TMEM212, FSTL3, PLPP4, KY, TMEM252, KRTAP10-2, RHEX, ITPRID1, SIAH3, H2AP, SMIM45, VWA5B1, CACNG5, CNGA3, HOXB13, CIDEA, P4HA3, SULT4A1, LHX9, STAC2, SHISAL1, NKAIN3, GRIK3, DPPA2, CHRM1, ZIM2, PSG5, TDRD5, SCN4A, KRTAP10-1, LRRC43, LHX1, CABP7, HMX2, KIR2DS4, DYDC2, CFAP90, VWA3B, TMEM202, PDZD7, HYDIN, AMH, TLX3, DPF3, CAPN3, LRRC2, RORC, KCNJ16, TMEM229A, COX7B2, ALPK3, H2AC14, AKAP14, SIGLEC12, ZIC2, SALL1, TRIM55, HOXA11, LHX3, APBA2, LGALS12, SHOX, GPD1, AZU1, TIMP4, DNAH10, SALL4, BHLHA15, CLUL1, CIMIP6, RFPL2, MFAP2, CLCN4, SCNN1B, MCHR2, GJC3, CEND1, MAGEB2, ROPN1, GARIN1B, AXDND1, HTR1D, ASB4, ADSS1, CCDC154, KLF15, SPNS2, ENTPD8, BMP3, KCNK9, CLCNKA, SPANXD, TNMD, NTRK1, PLA2G7, IGFBPL1, STEAP1B, C1QTNF9, STRA6, SHISA3, CAND2, ENTREP1, LIN28B, DUSP26, H3C12, ABHD1, TSPEAR, C1QTNF6, H2BW1, STK33, GPIHBP1, CACNB1, KRT83, OR2L2, MYL10, VGF, MAGEA11, NOSTRIN, DMRT1, ELFN2, MUC17, NPBWR1, ACOD1, TXNDC2, LRRC74B, PRB1, BEST2, NOTO, ROPN1B, CFAP91, AK7, PSAPL1, IGF2BP3, HKDC1, GOLGA6L7, HSD11B2, SPATS1, HTR3B, HBA1, ASB18, HOATZ, NT5C1A, STRA8, LRRC46, SOST, FGF10, KRTAP2-2, CIMIP2B, ART5, PASD1, F10, HPSE2, GMPR, TM7SF2, PROKR2, LIPI, NPSR1, HOXD12, LBX1, ELANE, PITX3, NXPH4, TMSB15A, APOF, KRTAP12-3, CRTAC1, GTSF1, DCAF4L2, OR10AC1, TRIM54, STMND1, TMEM151B, BEND4, PNPLA5, NPY2R, KRTAP10-10, KISS1R, EPHB2, C19orf84, MAGEA2, PAEP, KRT86, CT45A1, PLIN5, GTSF1L, SPINK8, WT1, C1orf141, CLDN11, KRTAP7-1, CYP2B6, NAA11, HOXC6, BPIFB6, CGB5, OR2F1, ADAMTS7, CALHM1, FOXL2NB, H2AC16, FITM1, KREMEN2, GJD4, AOX1, OR11H4, CNMD, LMNTD1, MAP1LC3C, C20orf204, SCRG1, DNAAF8, SCN7A, CCDC160, HOXC13, KRTAP4-2, RNASE10, LY6K, HAP1, SCO2, SLC22A16, TUBA4B, FAM149A, TRIML2, SLC6A4, KCNA5, FAM163A, SPIB, CIMAP2, LAMP5, GDF5, CYP3A4, C15orf62, MEIOB, VGLL2, PLAC1, SERPINA9, PKNOX2, DNALI1, CLVS1, ELAVL2, TSPAN10, AQP7, H3C10, RNF186, LRRC26, C2orf78, PI16, SOX1, SIGLEC15, MS4A15, H2AC13, OR7A5, CFAP52, KCNJ10, HOXD13, PGPEP1L, ZP4, PLAC9, NFILZ, BTBD16, RNASE8, RPE65, SGK2, RXFP1, PLEKHG4B, PAQR9, DPF1, ZDHHC15, KLHDC7B, PABPC1L2B, UGT2B28, LAG3, PRR15L, CHST4, MMRN1, SH2D1B, SPATA4, AICDA, RBFOX3, CT45A3, DMP1, TMEM178A, C1QTNF7, KLHDC7A, KRTAP4-11, CAMK2N2, GALNTL6, TCEAL2, HTR7, GPR101, OBP2A, APOL5, MOV10L1, KLHL40, PLEKHA6, HOXD4
